Paper: PMC6239270
Source: Rummagene, which extracts columns of genes from supplementary tables. Genes are given as human symbols even where the study used another organism, and not in the table's order.

Column: bsr-38-bsr20181441.nxml--Gene_symbol
Caption: down-regulated DEGs were SLC22A1, MT1M, GYS2, OIT3, FCN3, APOF, LINC00844, GBA3, CRHBP, and CYP1A2 (**Table 1**)  The top 10 up- and down-regulated genes in HCCSLC22A1MT1MGYS2OIT3FCN3APOFLINC00844GBA3CRHBPCYP1A2
Genes (10): CTHRC1 SPINK1 GPC3 CCNB1 PEG10 RRM2 TRIM71 CDKN3 GINS1 TOP2A

Column: bsr-38-bsr20181441.nxml--Gene_symbol_1
Genes (9): APOF SLC22A1 GBA3 MT1M CYP1A2 OIT3 CRHBP GYS2 FCN3
